Paper: PMC10870020
Source: Rummagene, which extracts columns of genes from supplementary tables. Genes are given as human symbols even where the study used another organism, and not in the table's order.

Column: ADVS-11-2304171-s001.pdf-0-S9
Genes (6): RPS20, RPS19, RPS17, RPS15, RPS13, RPS21

Column: ADVS-11-2304171-s001.pdf-1-S22
Genes (9): HTR1E, RPS25, RPS26, RPS23, FAU, RPS24, RPS28, RPS27, RPS29
